Paper: PMC12410566 (part 2 of 4)
Gene lists read by software from the paper's tables and supplementary files (Rummagene). Names were converted to human gene symbols, whatever the organism studied; row order is not kept.

Column: mmc2.xlsx-ZIP14_ZIP8_basal_vs_controls_ba-GeneID; mmc2.xlsx-ZIP14_ZIP8_basal_vs_controls_ba-GeneID_1
Genes (618): IAPP, TICAM1, KISS1, EDDM13, HACD4, TCF19, KCNK5, ALOX12B, COL6A6, PCDH15, KLHL4, TPX2, NLGN4Y, BNC1, ELMO3, IRF4, CCBE1, FRRS1, IGFBP6, INHA, ICAM5, PTGES, SPHK1, CLDN11, TFAP2C, CENPF, TAS1R3, NPY, TJP2, CLEC19A, SOX10, ZNF486, MIS18BP1, PADI2, FAM89A, CSF3R, FAM181A, LYPD3, SVOPL, IBSP, LDHA, LY6E, CNGB3, ALDH1A3, PCDHA13, ZNF90, TEAD4, TYW1B, FAM216B, STIL, ADAMTS6, GATA2, CHRNE, STPG2, GDA, MR1, MTMR11, CCDC69, CFHR1, EGR3, IRF6, PAX9, COL17A1, SOX15, ANGPTL7, IRX2, POGLUT3, NPW, BMPER, SLC38A3, CD300A, MYOF, IFIH1, GPX7, DSC1, SLC6A4, SMIM10, ZNF506, VWDE, USP50, CYB5R2, GRHL1, HSPA2, CUBN, GDF6, APOL4, TEC, TSPYL5, OTOG, KDELR3, ISG15, EGR2, PTN, ADAMTS20, PENK, CD4, COL5A1, CLCNKA, MX1, FAM20A, HOPX, GREP1, ZNF556, NKX2-5, RGS16, PAPPA2, CCDC152, IL1R1, GATA3, OR7D2, NKX6-1, CFAP300, ALDOB, STYK1, LGALS4, HES2, RGPD6, SCGB3A2, DEF6, MME, EPHA1, HAS1, LRRC71, SERPINF2, APELA, GLI2, FCGR2A, SLC2A1, FAM81B, MEI4, MYL9, ADPRH, B3GALNT1, RNF39, C5AR1, ACP3, LRRC66, GRHL2, PCDHGA1, KANK4, MUC5AC, EPSTI1, UPK2, H2BC12, TP63, FCGBP, ABCA13, IGFBP7, STS, CD160, BAIAP2L1, ESRP2, DAPL1, CDK2, MAGIX, OR2W3, SALL3, MIXL1, HTATIP2, S100P, EGFLAM, VSTM5, XCL1, ATP6V0A4, GRP, RUNX3, PCDHGB1, MYL3, PRELP, SACK1B, TRPM8, ANXA2R, IRX4, IFI27, COXFA4L2, WDR72, LRRC74B, NLRP2, FRAS1, HTRA3, IFI44, TMEM176B, SYNE4, PRPH, IFI6, PTPN6, EVC2, MFAP4, SLC26A1, IAH1, PLBD1, NUTM2A, PCDHB12, NPL, ACTC1, ZSCAN10, EXPH5, F11R, NRGN, EFNA1, SH2D2A, WDR97, CKS1B, TINAGL1, EPS8L1, SHROOM4, TRIM61, ZMYND10, NEUROD1, BUB1, OR2L13, CD14, CACNA1F, DDIT4, PRRG4, SLC16A5, ALPL, DSC3, SBSPON, GPHB5, MAPK4, CYP2J2, NECTIN4, CSRP1, ZC3HAV1L, LRRC61, ALOX15, PCDH11Y, KNL1, PTH2R, DNAH12, DUSP23, PLAU, H2AC11, CFAP90, TNFAIP2, GCNT3, DTL, KDF1, PCDHB13, TBX21, PLA2G4F, HCRT, SULT1C2, EGR1, LIN28A, DAB2, MEIS1, PCDHGA3, CTHRC1, PRICKLE3, TRIM58, TESK2, KIF23, FBLN1, CHRD, CA2, MFAP5, H2BC4, SMOC1, ADAMTS18, KCNJ2, FLT1, DDX60, TMEM51, COL9A3, OAS1, EXO1, TPRG1, SP100, ZNF468, ERFE, SLC15A1, MMP2, AFAP1L2, MUC15, RHCE, CLDN6, DSC2, KRT17, PCDHGA5, CTSS, HSPB7, ADAM12, GJA5, CCDC60, ACCS, CTSZ, ACKR2, LPAR3, LUM, TRPC5, CNMD, SLC2A14, CCNB1, HPGD, TENT5B, MOB3B, PRLR, SFRP2, LIMA1, LRRC70, CTSV, DNAJC15, HAPLN1, LCP1, FUT5, PI15, ERVH48-1, PARVG, NWD1, INPP5D, ACKR4, CDCA2, ITGA8, NID2, CYP11A1, GFRA1, BUB1B, FES, PLAC8L1, APOC1, SDR16C5, ADAMTSL4, SLC6A16, GPR37L1, ARHGAP11A, PCDHA9, CGB7, SPDYE5, S100A6, JCAD, TFAP2A, NRN1, NQO1, STOM, CFAP99, MYO18B, PDLIM2, ME1, RHOV, C7orf57, SLC7A2, EVPL, ABCA12, TAC3, ZPLD1, SLC35F2, SCRG1, CDH3, HLA-DRB1, ZSCAN1, WDR38, CXCL12, CGA, CACNG6, LRRN4, ZNF132, PCDHGB3, MYO1G, ERVW-1, ENPEP, LYPD6B, KMO, SIGIRR, SLC27A6, PTPRC, ATAD3C, POU3F1, SALL4, HSPB6, RNF135, H4C8, HSPB3, IL20RB, KRT5, USP43, SPP1, GALP, PHETA2, ADA2, FKBP1C, ST3GAL6, SLC39A4, EN1, SUSD2, MSLN, C1QL4, NPFFR2, AIM2, OPN3, ANGPT4, LGR5, ATOH7, PCDHGA6, CEMIP, SKOR2, RAG1, BAMBI, TREM1, NKX2-8, MXRA5, PYCARD, KIF2C, PLCG2, RBPMS, C17orf107, MAGED4, NIBAN1, C1QTNF6, COL1A2, CDC42BPG, FANCD2, ENG, KLK6, KRT8, CFC1B, LRAT, APOE, RD3L, NHLRC4, RGPD5, CLDN9, COBLL1, PSCA, PCDHGA7, ARHGAP10, DRC11, AHNAK, ODAPH, MGST1, TMEM176A, SEMA3G, CCDC141, PPP1R3C, ADAMTS1, GLDN, MYLK, AURKC, MMEL1, C2CD4D, SPARCL1, SP6, CKMT2, MMP28, FERMT1, NHLH2, NRK, TRPM2, DSCC1, ZNF600, ARSI, GAL3ST2, RIGI, SSC4D, VTCN1, ODAD1, PCDHGA2, DKK1, GALNT6, NCAPG, DNMT3B, HDC, CA12, SVEP1, DSP, CSF1R, GPSM3, TBXA2R, ZNF732, FAM50B, TMEM106A, KIAA0040, TEKT1, OR2L2, BST1, CAVIN3, HERC5, CMYA5, ATP6V1C2, TMEM154, CENPH, CFLAR, HASPIN, HYDIN, PDLIM1, HSPB8, CSPG4, GOLGA6L4, MYH6, COL15A1, PCARE, ZFP3, ITGB6, RXFP1, KERA, SACK1D, SOX7, PKP1, CRH, CLDN23, MYO5B, DNAJA4, VIP, VAMP8, SLCO2A1, ITPKA, IRX1, EZR, MBNL3, DLX4, THPO, PRTG, TPM1, NKX2-4, ABO, SPINT1, KRT19, COX7A1, S100A11, CAPG, ALDH8A1, KRT18, PRSS36, MOCOS, INHBA, ITGB1BP2, TRIM29, LYPD5, CNKSR1, POU2AF3, LMNTD1, PAX6, ZNF695, TRIM55, MYORG, PLAAT5, IKZF1, USP18, SPATA31G1, P2RY1, TTF2, TRIM71, PLAUR, PCDHB16, IFIT2, TRPV2, PRKCH, EGFR, MMP9, SLC2A3, PWWP4, HPD, CROCC2, ADGRG5, PRND, PRR15, PPIC, TNFSF9, IFIT1, ACAN, EPAS1, ACSF2, TRIM6, PKP2, TMPRSS13, C21orf58, C3orf52, TFF1, SLC28A2, H3C10, RASSF3, SCUBE3, B4GALT1, IFI44L, POTEF, LEF1, ATP4B, SNX31, GNGT1, HS3ST3A1, HAS2, ADGRE5, SECTM1, KRT7, RAB7B, SMAGP, KIAA1217, TMEM200B, TNFAIP8, ARHGAP31, FBXL8, RDM1, SLC26A9, EPN3, CRISPLD2, RCN3, IFIT3, FAM153A, KLF2, TMBIM1, ECHDC2, GBGT1, HPDL, H1-4, TGFBI, EMILIN2, SNAI2, RSAD2, MSX2, NUP210L, OVOL1, TMEM88, VEGFC, ADAMTS19, CALHM5, CILP2, LPAR5

Column: mmc2.xlsx-ZIP14_ZIP8_basal_vs_controls_ba-NA_5
Genes (620): TPX2, OR2W3, GPHB5, CAPG, SLC7A2, NKX2-8, TEKT1, ATOH7, FAM50B, NPL, IBSP, PLAUR, LRRC61, AFAP1L2, GDF6, SLCO2A1, DSCC1, SLC35F2, PSCA, EPS8L1, B4GALT1, TFF1, TEC, TNFAIP8, ICAM5, SLC26A1, CDC42BPG, S100A6, TNFSF9, IFIT1, BNC1, PYCARD, SCRG1, TMBIM1, ZC3HAV1L, ME1, ZNF732, DRC11, SYNE4, KRT7, RNF39, DNAJA4, SERPINF2, SIGIRR, MSX2, TMPRSS13, LGR5, MAGED4, PADI2, THPO, PLCG2, SLC38A3, SVOPL, RAB7B, FRAS1, NECTIN4, HOPX, NUTM2A, AHNAK, PENK, UPK2, PCDHGA3, FCGR2A, PPP1R3C, MYLK, OR7D2, KRT19, CLDN11, FBXL8, IFI27, SPHK1, GBGT1, LY6E, H2BC4, ATP6V0A4, C1QL4, RXFP1, WDR38, OR2L2, EN1, CYP11A1, CENPF, SNAI2, ANGPT4, TSPYL5, PAX9, TENT5B, ACSF2, PKP2, MAGIX, C21orf58, CHRNE, PLAC8L1, NKX2-4, LPAR3, NEUROD1, CLDN9, HCRT, ZPLD1, STS, IL20RB, ZNF486, CKMT2, HDC, SLC27A6, HAS2, CUBN, SLC39A4, KDELR3, IAH1, ARHGAP10, PPIC, DNAH12, INHA, CFAP90, CCNB1, TREM1, DEF6, MYL9, CACNA1F, EPN3, HERC5, CLCNKA, NUP210L, PTGES, CSPG4, CROCC2, TMEM154, SMAGP, B3GALNT1, LUM, RHCE, C3orf52, ENPEP, USP50, ERVH48-1, RHOV, INHBA, KRT8, IFI6, TRPM2, ELMO3, SPATA31G1, CNMD, NPFFR2, FLT1, PRELP, LRAT, CACNG6, DKK1, SLC15A1, HYDIN, KIAA1217, EFNA1, C1QTNF6, CGB7, CD4, MYO18B, SCGB3A2, PCDHB13, ARHGAP31, NCAPG, HAPLN1, RUNX3, KRT18, MGST1, VSTM5, PCDHA9, ARHGAP11A, DTL, PRKCH, PRSS36, C7orf57, H3C10, HACD4, NIBAN1, TPRG1, CTHRC1, CNKSR1, OVOL1, DDX60, ERVW-1, ACCS, BMPER, CFHR1, DLX4, HLA-DRB1, GNGT1, PLBD1, ADAMTS20, TRPC5, SCUBE3, RDM1, PRRG4, TMEM176B, OAS1, NPW, SPARCL1, STIL, GALP, HES2, COX7A1, SUSD2, NWD1, GPX7, TNFAIP2, PCDHGA2, NPY, EMILIN2, CCBE1, PTH2R, GATA2, SH2D2A, FAM89A, SPINT1, USP18, PRR15, CKS1B, ADA2, HSPB3, TEAD4, ITPKA, GLDN, COL1A2, ZNF90, KISS1, PCDH11Y, PDLIM1, CCDC60, S100A11, OR2L13, TRIM29, TTF2, ATP4B, ABCA13, IKZF1, TRPM8, MUC15, PHETA2, ZNF506, CHRD, KANK4, SOX10, ALDH1A3, IGFBP7, SLC6A4, SNX31, NQO1, TAC3, ACP3, SP100, IL1R1, NHLRC4, ZNF695, C2CD4D, LGALS4, MOCOS, HAS1, TRIM71, APOE, GJA5, ACAN, PCDHGA7, CDCA2, MR1, SLC2A3, TYW1B, RNF135, H2BC12, GLI2, MBNL3, HSPB6, CTSZ, MXRA5, ADGRG5, RGPD5, IRX2, DSC2, PTN, OTOG, CCDC152, PCDHGB3, GREP1, AIM2, FKBP1C, STPG2, SLC26A9, CENPH, CSRP1, IAPP, PCDHA13, GPSM3, BAMBI, KIAA0040, NRN1, ZSCAN1, HTATIP2, FANCD2, NID2, MME, POGLUT3, LYPD3, SACK1B, BST1, PLAAT5, CD300A, TMEM176A, APOC1, TGFBI, CEMIP, KLHL4, KRT5, FAM81B, IFIH1, SLC6A16, KIF23, FBLN1, SALL3, TRIM61, EGR3, APELA, MMP28, MMP2, TMEM51, POTEF, CTSS, MYO5B, PAPPA2, CYB5R2, PRICKLE3, TFAP2C, CLDN23, CALHM5, CA12, SLC2A14, KERA, IRX4, OPN3, EGR2, PCDH15, KDF1, ITGB1BP2, PTPRC, PDPK1, ACKR4, WDR72, COL5A1, GFRA1, BAIAP2L1, TINAGL1, MOB3B, DNAJC15, RD3L, SLC28A2, GRHL1, EDDM13, SDR16C5, NLRP2, MYORG, SPDYE5, NRK, ENG, MMP9, GAL3ST2, CLDN6, ALPL, VTCN1, C17orf107, MSLN, KLF2, ZNF556, RGPD6, MTMR11, NHLH2, TCEAL6, MX1, CAVIN3, EPSTI1, PDLIM2, ODAPH, HSPB8, GDA, PKP1, ADGRE5, PAX6, CFAP99, TPM1, CA2, GOLGA6L4, LIMA1, TRIM58, TAS1R3, MYOF, ACKR2, RSAD2, NLGN4Y, PARVG, RAG1, IRF4, EGR1, CMYA5, COBLL1, CSF3R, ADAMTSL4, HPGD, VEGFC, GALNT6, SHROOM4, FRRS1, ISG15, SFRP2, H4C8, TRIM55, KRT17, JCAD, EPHA1, SSC4D, ABCA12, SLC2A1, BUB1B, GPR37L1, TMEM200B, ADAM12, TMEM106A, P2RY1, NRGN, COL17A1, ZFP3, LDHA, LRRC71, MYL3, USP43, LRRC70, ST3GAL6, SEMA3G, ALOX15, ALOX12B, MIS18BP1, SVEP1, CRISPLD2, LYPD6B, CYP2J2, ARSI, SLC16A5, TP63, KIF2C, PCDHGA5, TJP2, LCP1, CTSV, ACTC1, DNMT3B, MYH6, HTRA3, PRND, FAM216B, HASPIN, ADAMTS6, DSC1, DAB2, TRPV2, CXCL12, VIP, LEF1, MYO1G, TICAM1, ADAMTS1, SALL4, LRRC66, FCGBP, PLAU, EVPL, CFAP300, ODAD1, WDR97, EXPH5, PCDHB16, CSF1R, CILP2, TFAP2A, ERFE, DDIT4, SBSPON, ZNF600, LRRC74B, SMOC1, FERMT1, CCDC141, TCF19, HSPB7, NKX6-1, STOM, ADAMTS19, SOX7, PCDHB12, CD14, MUC5AC, MFAP4, CNGB3, TBXA2R, HSPA2, DSC3, RCN3, LYPD5, IRF6, EGFLAM, CGA, H1-4, PRTG, PRLR, HPD, ECHDC2, MAPK4, IFIT3, ATAD3C, LIN28A, SACK1D, C5AR1, SP6, GRP, TBX21, ESRP2, PCDHGB1, CCDC69, ZMYND10, LPAR5, TESK2, FAM153A, KCNK5, RGS16, PWWP4, VAMP8, F11R, PRPH, IFI44L, IFIT2, EPAS1, COL9A3, SULT1C2, DAPL1, CDK2, CRH, GATA3, S100P, SKOR2, PCDHGA1, FUT5, TRIM6, KNL1, ITGB6, CDH3, SECTM1, DUSP23, EVC2, RASSF3, EZR, ABO, SMIM10, IGFBP6, PLA2G4F, IFI44, STYK1, FAM181A, ALDH8A1, EGFR, VWDE, PCARE, MFAP5, INPP5D, ANGPTL7, DSP, SPP1, CLEC19A, ALDOB, RIGI, ZSCAN10, H2AC11, TMEM88, PCDHGA6, HS3ST3A1, KMO, PI15, RBPMS, KCNJ2, ZNF468, ADPRH, FAM20A, MMEL1, IRX1, XCL1, AURKC, EXO1, CFC1B, COXFA4L2, CFLAR, COL15A1, MEI4, KLK6, POU3F1, ADAMTS18, ANXA2R, APOL4, BUB1, GCNT3, ATP6V1C2, LRRN4, PTPN6, CD160, COL6A6, ZNF132, FES, ITGA8, POU2AF3, MEIS1, LMNTD1, NKX2-5, GRHL2, SOX15, MIXL1, HPDL

Column: mmc2.xlsx-ZIP14_ZIP8_ZnT10_basal_vs_contr-GeneID; mmc2.xlsx-ZIP14_ZIP8_ZnT10_basal_vs_contr-GeneID_1
Genes (394): TAC3, PCDH15, CDH11, TFPI, ERMP1, MYL9, ZSCAN5A, ADAMTS1, LRP2, ARHGAP11A, ACKR3, PTN, SOX15, COL12A1, POGLUT3, THBS1, SFRP2, WDR97, LOXL2, DAB2, LUM, HAS1, NIBAN1, C5AR1, GDA, DNAJA4, OAF, ELK3, S100A11, ATOH8, ADAMTS18, PRICKLE3, KANK4, ATP6V1C2, ARID3A, EGR1, ENPEP, CNKSR1, RIGI, ROR1, GPX7, CCNA2, PRPH, IGFBP3, ADA2, IRX1, ZFP3, PLIN2, ZMYND10, IFI6, ZSCAN1, NT5E, PDLIM2, PEBP4, VWA3A, SALL3, PTPN6, ECHDC3, HTRA3, NWD1, PCDHB13, MUC15, CD4, IAH1, P2RY1, SHROOM4, TESK2, PLCG2, INHBA, ECHDC2, PI15, ADAMTS9, EFNA1, SALL4, ITPKA, ISLR, LGALS8, IFITM3, NMU, SCUBE3, MYORG, DSC2, PRR11, FAM81B, DNAI1, HPGD, DYSF, CKS1B, ODAD1, CROCC2, CCDC69, SLC7A2, IRF6, NPY1R, HSPB8, BAMBI, TTF2, CMYA5, IL4R, HMGA2, PARVG, EGR3, LYPD3, KRT18, CDC42BPG, GPSM3, ZNF132, NKX6-1, B4GALT1, CENPF, PAX6, RASSF3, LRAT, JCAD, COBLL1, TACC3, LY6E, COL1A1, ADGRE5, LIN28A, P3H2, MX1, ALPL, CDC20, ASPM, NCAPG, MMP2, PRTG, CACNG6, MBNL3, ZNF486, C1QL4, LOC122539214, VSTM2B, IFIT2, PLSCR1, ENG, RHCE, SPATA46, PLK1, CA12, TRPM8, ISG15, RDH10, B3GALNT1, RCN3, TPX2, DSP, SPINT1, IFIT3, MCM5, ADM, MEIS1, NID2, KIF2C, FAM20A, TRPC5, TMEM88, LGALS1, PMAIP1, KLF2, HACD4, FAM89A, ME3, PLP1, MET, RGS16, KIFC1, FANCI, CUBN, ZFP36L1, CTSO, INHA, CRISPLD2, MFAP4, TCIRG1, RHOV, TNFAIP2, ZNF468, NKX2-4, PRLR, ZPLD1, KLF4, FHL2, CFAP100, COL5A1, TAS1R3, TEAD3, ANLN, ZNF600, KDELR3, GPR37L1, SSC4D, CNMD, COXFA4L2, SPP1, PPP1R3C, AURKA, ACSF2, FSTL3, GYPC, MOB3B, FAM181A, SMOC1, SERPINF2, KRT8, CDH1, AFAP1L2, TMBIM1, TNFRSF9, SIGIRR, ACTC1, RNF39, NQO1, THRB, ADAMTSL4, IFIT1, CDH3, MMP14, KCNJ2, CTSV, SLC2A1, SLC5A12, GLI2, EPAS1, BST2, MDFI, NPFFR2, EZR, BRCA1, GFRA1, DSG2, NOS1, SLC26A1, HMOX1, AHNAK, CGA, SLCO1C1, CAPG, DNAJC15, ANO6, PTGES, DYNLT5, YAP1, GPX8, F11R, ZNF506, TPM1, ADAMTS6, CEMIP, PAPPA2, SLC2A3, CFAP90, RBM47, IFITM1, KRT19, SUSD2, FANCD2, DNAH12, HYDIN, WDR72, IGF2, SP6, INSRR, DDIT4, CTHRC1, POU3F1, HOPX, FBXO4, CRYBG2, STK17B, CLDN6, COL1A2, LRRC61, SNCAIP, TNFAIP8, CD9, GRP, ME1, ADAM12, MTMR11, AURKC, CDCA5, SLC6A16, STARD5, TRPV2, LDHA, PTPN14, BUB1, LEF1, STS, ELMO3, MME, PRSS56, FAM50B, PENK, MYOF, CDK1, CLDN4, TTK, TOP2A, HTATIP2, S100A6, IL1R1, CXCL12, H2BC12, APOE, DIO2, MXRA5, MUC5AC, CD74, MYLK, DRC11, RAG1, TMEM51, ARHGAP10, CFAP74, CYB5R2, USP43, CNTNAP3B, COL14A1, CRH, COL9A3, SLC35F2, SH2D3A, CTSZ, FN1, ST3GAL6, FBN2, SPARCL1, BAIAP2L1, CDK2, IGFBP6, FBLN1, MAGIX, HSPB7, DNMT3B, GRHL1, DARS2, TMEM176A, TGFBI, IFI27, B2M, LIMA1, IFI16, PIEZO1, CA2, ADGRG5, TMEM200B, SMIM17, TRIM71, TICRR, CSRP1, CFLAR, TMEM176B, CTSC, IGFBP7, CCNB1, CYP1B1, EGFR, STOM, STIL, ITGA5, COL6A3, STUM, COL15A1, KIAA1217, CSPG4, MIS18BP1, AFAP1L1, HERC5, MAPK4, TICAM1, FRAS1, STYK1, KIF11, KIF23, VEGFC, TEKT1, ZDHHC11B, C1QTNF6, CPQ, SLC38A3, HSPA2, LAMB1, RORC, PPIC, IRX2, ACCS, GLDN, CREB3L2, HCRT, RBPMS, PKP2

Column: mmc2.xlsx-ZIP14_ZIP8_ZnT10_basal_vs_contr-NA_5
Genes (393): DNAH12, ITGA5, MOB3B, SLC26A1, KRT18, AURKC, PRTG, ACCS, KLF2, IRX2, CDCA5, MMP2, PLIN2, DNAJA4, HMOX1, ALPL, MYL9, MUC15, C1QL4, NIBAN1, ECHDC3, PAX6, DSG2, TESK2, SPINT1, CGA, PRICKLE3, MAGIX, DNMT3B, DYSF, CPQ, BUB1, PCDHB13, STARD5, LIMA1, VSTM2B, IL4R, HYDIN, DDIT4, H2BC12, RORC, AFAP1L2, HAS1, TMEM51, DSC2, HSPB8, CRYBG2, CDC20, HERC5, PRR11, TNFAIP8, CDH1, PARVG, TTK, DSP, SLC35F2, C5AR1, RBPMS, PKP2, INHA, DYNLT5, IFITM3, TPX2, CDK1, KIF2C, TMEM200B, ERMP1, COL9A3, TNFAIP2, TRPV2, TOP2A, CYB5R2, CD74, TACC3, TGFBI, CLDN4, CAPG, PDLIM2, IFIT2, LOXL2, NID2, PLSCR1, FANCD2, ZFP36L1, COL12A1, ARID3A, OAF, ADAMTS1, CXCL12, SLC6A16, ELK3, MCM5, TMBIM1, SLC7A2, CD9, IL1R1, PMAIP1, TEAD3, PTPN14, NOS1, IGFBP6, CNMD, GPR37L1, COL5A1, NQO1, S100A11, ZSCAN1, SLC2A3, KRT19, USP43, SH2D3A, ELMO3, ATOH8, KIF23, PAPPA2, LUM, SLC2A1, CD4, IFI27, MAPK4, NMU, HSPA2, CSPG4, LEF1, MX1, PIEZO1, NCAPG, IRF6, APOE, FHL2, CYP1B1, CROCC2, RNF39, ADAM12, CFAP90, HACD4, ADAMTS6, HMGA2, CRH, SFRP2, CEMIP, YAP1, TICAM1, SALL4, B3GALNT1, KCNJ2, ZDHHC11B, AHNAK, ACSF2, HTATIP2, RBM47, ZMYND10, P2RY1, TPM1, ZSCAN5A, EGR3, ANLN, FN1, ADAMTSL4, SLCO1C1, CFLAR, SMOC1, RASSF3, MBNL3, CSRP1, COXFA4L2, CA12, SERPINF2, CNKSR1, ME1, CKS1B, KIFC1, INHBA, MME, AURKA, LRP2, ENG, ADA2, DNAI1, IFITM1, AFAP1L1, EGR1, HPGD, FRAS1, CCNB1, P3H2, SNCAIP, IFI16, PENK, EFNA1, CLDN6, MEIS1, COL6A3, PRLR, PTGES, CTHRC1, CDH11, TMEM176B, ADGRE5, FBN2, MUC5AC, TAC3, ENPEP, THRB, HTRA3, TICRR, FANCI, STS, CCNA2, PTPN6, SLC38A3, ANO6, SMIM17, ST3GAL6, ZNF468, ACTC1, COL1A1, IFI6, HOPX, COL15A1, TFPI, PCDH15, FAM50B, CCDC69, COL1A2, NT5E, SPATA46, CTSZ, PRPH, SIGIRR, EPAS1, B4GALT1, B2M, KIAA1217, TRPM8, POGLUT3, MIS18BP1, MYORG, GDA, PI15, ARHGAP11A, SCUBE3, TRPC5, MMP14, JCAD, FAM181A, ARHGAP10, PTN, COBLL1, RHCE, C1QTNF6, ECHDC2, PPP1R3C, ZFP3, S100A6, LY6E, IGFBP3, WDR97, TNFRSF9, ADAMTS9, DRC11, STK17B, INSRR, BAMBI, ZNF506, DAB2, DNAJC15, LGALS1, IGF2, ZNF486, CREB3L2, IFIT3, BST2, IGFBP7, CTSC, TMEM88, FBLN1, ODAD1, SUSD2, CFAP100, FSTL3, ADAMTS18, LYPD3, ZNF600, MET, ADGRG5, FAM89A, GPX8, KANK4, KRT8, CUBN, MYLK, PEBP4, IRX1, STOM, BAIAP2L1, GPX7, FAM81B, NPFFR2, ISG15, SALL3, PLK1, LAMB1, TMEM176A, TEKT1, CA2, PPIC, CFAP74, SOX15, TAS1R3, CDK2, PLCG2, MXRA5, ATP6V1C2, SLC5A12, ISLR, CMYA5, HCRT, STYK1, IAH1, SPP1, PLP1, F11R, DARS2, SHROOM4, LIN28A, MYOF, ZPLD1, RIGI, LRAT, EGFR, FBXO4, GPSM3, RGS16, THBS1, MTMR11, NKX2-4, RAG1, ADM, ME3, WDR72, SSC4D, ACKR3, TRIM71, GFRA1, MDFI, HSPB7, GRHL1, KIF11, ITPKA, ASPM, POU3F1, GLDN, PRSS56, CNTNAP3B, KDELR3, CTSO, GLI2, GRP, CACNG6, GYPC, CENPF, RHOV, ZNF132, FAM20A, SPARCL1, LGALS8, TTF2, STUM, LDHA, NKX6-1, CDH3, NPY1R, NWD1, CDC42BPG, MFAP4, VEGFC, DIO2, CRISPLD2, TCIRG1, EZR, COL14A1, SP6, KLF4, CTSV, RDH10, ROR1, IFIT1, BRCA1, VWA3A, LRRC61, RCN3, STIL

Column: mmc2.xlsx-Controls_basal_vs_controls_trea-GeneID; mmc2.xlsx-Controls_basal_vs_controls_trea-GeneID_1
Genes (321): HIC1, LY6E, GASK1B, BZW2, GRHL1, RIPPLY2, CDO1, PTGES, B3GNT4, PRLR, C7, CLDN5, C7orf57, SYT15B, FGF7, GNB3, GPER1, SPRY3, PCDH17, TBX1, RSPO3, CYP26B1, MYO1G, CD74, AURKC, ABCC9, TACR1, HAS1, CFAP77, PPP1R42, FHDC1, LYPD3, MAOB, BRINP1, RERGL, PKMYT1, NIBAN1, KITLG, GOLT1A, NFE2L3, ABCB1, CDHR3, DNAJA4, EPAS1, ABCA13, TIPE1, FAM81B, KCNJ2, ANGPTL2, USH1G, SLCO2A1, C17orf107, PAPPA2, SULT1C2, GP2, KIF26B, HDC, SGK1, FOSB, ARID5A, TLN2, LRRIQ1, PWWP3B, SLC15A2, NEXN, RAB37, EYA4, ENKUR, FILIP1L, KLHL4, EPS8L2, SLC1A6, TCEAL2, CFAP210, C5AR1, ZBED6, SUSD5, CCDC170, STS, EGR1, CMTM8, SNAI2, CKMT2, AKAP19, TRABD2B, ITGB8, CPNE6, MYOZ3, SFRP4, TGM2, SLC35F2, PAX5, MYO5B, PCP4L1, MX1, OTOL1, ENG, BRINP2, CTHRC1, STYK1, CHRNE, MMEL1, CLIC6, CACNG6, ANKRD34A, GCNT3, PHEX, MYLK3, PCDHGA7, MAGIX, CAMKV, RGS16, GRM5, KIT, TRPV2, PPP1R16B, WDR72, RSPO4, PRND, TAC3, ZNF124, NOS2, SVEP1, TMEM229B, INHA, CRYBG2, SPON1, FAM110A, SHH, TPM1, ZBTB20, CTNNA3, HSPA6, TFAP2A, GDF6, CHRM2, NEUROD1, ADORA1, AFAP1L2, SQOR, REEP4, PLCD4, GRPR, DNASE1L2, ZNF488, RORB, TBX3, GRIN1, DACT2, ZIC4, TESMIN, TRPM2, LPL, RHOV, SYNPO, APOC1, ANKUB1, RHCE, ANKS1A, CEMIP, FERD3L, HBQ1, PLTP, GFAP, CCDC81, CRH, P2RX5, CHRNA1, STPG2, CYP11A1, SP6, MPZ, BTC, ENPEP, TRABD2A, ANGPT4, SHE, KCNMB1, SLC6A17, VIM, MX2, PTCHD4, PRELP, SIGIRR, GLIPR2, RPE65, RHOU, C16orf89, NXPH3, ATOH7, MXRA5, RASL10B, DDR2, EVA1C, CHRM5, MBNL3, CORIN, CA12, DRC1, BMP1, MS4A6A, STK33, RYR2, HOXD8, FOXJ1, KLHL14, FAM181A, PGF, GPR37L1, PBLD, KLC3, TDRD12, EMILIN2, WDR93, S100A6, PIH1D2, BHLHE41, IL1R1, LAMP3, COL4A4, PLIN2, PNOC, IL18R1, ENO4, GPRIN2, APOD, ALOX5, PCDHB16, CRHBP, SDC1, ZNF506, SYP, JCAD, ZNF528, ELMOD1, CLU, CACNA2D4, COL24A1, NPY, UBXN10, ACKR3, CFAP90, SIM2, ANKRD53, SSPN, TEX15, GOLGA8N, RSPH4A, COL4A3, CALCA, CFAP57, CGA, EPS8L1, TJP3, BRINP3, MATN2, TMEM35A, GPC3, ZFP3, DAPK2, CLIC5, HCRT, LGI3, MT1E, IGFBP6, GUCY1A1, CD302, VWC2L, TMEM47, FZD8, CAMK1G, TTR, DIO3, MYORG, TMEM178A, GABRE, FAM78B, VILL, NRIP2, HES6, STAC2, MYO5C, MAPK4, CFAP47, VEGFD, CCDC169, RAG1, ABO, SERPINF1, IL31RA, LHX1, EGLN1, CMTM7, F13A1, CENPW, AQP4, MTUS2, C1orf21, CILP, ZIC1, TEKT1, ZC3HAV1L, FLT1, SNTB1, SLC15A1, C1orf115, HES1, GOLGA7B, SPAG6, VAMP5, ARHGAP36, PCDHGA11, DRD1, ACER2, CMKLR2, HCRTR2, FADS6, BPIFB2, RELN, SCN7A, LOC122539214

Column: mmc2.xlsx-Controls_basal_vs_controls_trea-NA_5
Genes (319): KIF26B, CEMIP, ZNF124, CACNA2D4, TLN2, COL4A4, MAGIX, ZNF488, ANKRD53, TTR, NRIP2, PIH1D2, RGS16, CACNG6, GASK1B, GPC3, PAPPA2, DDR2, CPNE6, FGF7, BTC, MYOZ3, FILIP1L, C7orf57, SLC1A6, PLTP, DRD1, ZFP3, EVA1C, ELMOD1, SGK1, EYA4, MT1E, CENPW, KLHL14, GPR37L1, CDO1, LPL, MYORG, COL4A3, SPAG6, APOC1, RSPO3, CHRM2, ANKS1A, HOXD8, HAS1, MS4A6A, COL24A1, CFAP210, IL1R1, ACER2, LAMP3, CCDC81, ENPEP, ZIC1, SFRP4, TRABD2A, CMTM7, MTUS2, B3GNT4, SPON1, SDC1, GRHL1, F13A1, TMEM178A, GNB3, CGA, LYPD3, GOLGA7B, ENKUR, PBLD, ACKR3, CLIC5, RAB37, TFAP2A, ZNF528, KCNJ2, RASL10B, GDF6, NEUROD1, CAMK1G, STK33, RHCE, CMKLR2, EGR1, LHX1, CMTM8, EPS8L2, PCDH17, CCDC169, MYO1G, MYO5C, SLC15A2, PPP1R16B, TPM1, GOLT1A, RPE65, TCEAL2, ENO4, KLC3, CORIN, PCDHGA11, HIC1, NIBAN1, HCRT, SYP, TMEM229B, GABRE, GRPR, HSPA6, GPRIN2, CYP26B1, DIO3, FADS6, VEGFD, OTOL1, CD302, SVEP1, C1orf21, PWWP3B, DNAJA4, BHLHE41, PAX5, MAPK4, AQP4, GRIN1, HES1, SNTB1, SERPINF1, MX2, STYK1, C17orf107, TMEM35A, BMP1, GP2, SCN7A, BPIFB2, LGI3, SHH, TEKT1, RHOU, GFAP, RERGL, KITLG, CD74, GUCY1A1, LRRIQ1, FAM110A, C7, REEP4, EPAS1, FAM78B, PTCHD4, SLC6A17, FOXJ1, CILP, JCAD, VWC2L, APOD, HCRTR2, FZD8, FERD3L, SP6, TBX3, CLIC6, SLC35F2, ABCC9, ATOH7, CHRM5, GLIPR2, EPS8L1, CA12, USH1G, AKAP19, MYLK3, SIM2, PCDHB16, AURKC, TIPE1, BZW2, DAPK2, MAOB, FLT1, ANKUB1, CAMKV, FOSB, PNOC, STS, MBNL3, P2RX5, PRLR, TACR1, NEXN, CHRNE, VIM, SLC15A1, ADORA1, PCP4L1, CYP11A1, VAMP5, RYR2, CHRNA1, SNAI2, NPY, LY6E, GPER1, WDR72, ZIC4, RSPH4A, HBQ1, EGLN1, DNASE1L2, SIGIRR, GOLGA8N, ALOX5, CALCA, ENG, PLCD4, TEX15, TRPM2, IL18R1, MPZ, ANGPTL2, KLHL4, HDC, CRHBP, FAM181A, MX1, PGF, STPG2, IGFBP6, TESMIN, MMEL1, ABCA13, CRH, C5AR1, TBX1, ITGB8, CFAP77, NFE2L3, BRINP3, CFAP90, RHOV, TJP3, INHA, C16orf89, S100A6, RIPPLY2, ANKRD34A, CDHR3, CTHRC1, ZNF506, CFAP47, SYNPO, RORB, PPP1R42, NOS2, UBXN10, PRND, PKMYT1, ANGPT4, VILL, WDR93, CRYBG2, CCDC170, MXRA5, PLIN2, SUSD5, HES6, BRINP1, NXPH3, FAM81B, EMILIN2, DRC1, KIT, SQOR, PCDHGA7, ARHGAP36, ZC3HAV1L, PRELP, CLU, CFAP57, FHDC1, RSPO4, CKMT2, AFAP1L2, CTNNA3, TMEM47, TRPV2, ZBTB20, TDRD12, SULT1C2, ABO, SLCO2A1, BRINP2, SSPN, PTGES, CLDN5, TRABD2B, ABCB1, SHE, TAC3, GRM5, STAC2, GCNT3, C1orf115, ZBED6, MYO5B, RAG1, SPRY3, DACT2, KCNMB1, MATN2, IL31RA, RELN, ARID5A, PHEX, TGM2

Column: mmc2.xlsx-Controls_basal_vs_ZIP14_treated-GeneID; mmc2.xlsx-Controls_basal_vs_ZIP14_treated-GeneID_1
Genes (365): PCDHGB1, EFNA1, COL4A4, STK32B, ACCS, NLRP2, LIN28A, NR6A1, HOPX, WSCD2, ENG, MYLK, NEUROD1, DAPK2, ZNF311, PRSS8, MAGIX, HDC, ABCC9, BPIFC, GALNT3, BDKRB2, TPM1, COPZ2, ATAD3C, CALCR, RPE65, C3orf80, UNC5C, FAM110C, ONECUT1, RGS16, LAMB3, TRIM71, ERMP1, SULT1C2, GLDN, WFDC1, TYRP1, SYNDIG1, HLA-F, THSD7B, HLA-C, MECOM, CTSH, C5AR1, HSPB7, TRPM3, DDR2, ETS1, CLIC2, SERPINA1, GCNT3, MEST, GAD2, TGM2, ERMN, C17orf107, HAPLN1, H2BC5, CBLN2, PCDHB12, DRC11, ABCA13, ULK4, ADAM8, ZDHHC11B, FIBIN, NPR3, ZNF468, AGR2, SLC38A4, IRX2, ITPR3, DNAI7, MELTF, SFRP5, CDH1, ADGRE5, GNG13, CHRNA3, SOX15, CEACAM6, CALCA, CRH, CCL2, TBX1, IRF6, NLRC5, PTX3, KRT18, RTL1, A4GALT, ANXA3, PAQR8, CNTLN, PMFBP1, RGS5, ZFP3, SOX14, GPR149, GTF2H2, HSD11B2, THBS2, COL24A1, ELF3, MAPK13, CFLAR, RAB37, EPS8L1, FTCD, ERBB3, CHST9, STPG2, PLCE1, ANKRD53, COL17A1, H2BC21, POTEF, CDC42BPG, PGK1, MISP, MADCAM1, ALOXE3, MMRN2, LYPD3, DRD4, RNASE1, ANGPT2, ANGPT4, C1S, WDR72, SPINT1, CDKN1C, SYT2, GPNMB, GALNT10, TMEM132C, SP140L, SIK1, SPP1, HLA-DPB1, ESPN, SLC7A11, ZC3HAV1L, RHCG, RORB, TDRD12, FLT1, REC8, AFAP1L2, GRHL1, TYR, CDKN2C, C1QL2, TACR1, GRP, SLC5A7, MITF, TYW1B, GAS2L3, GPSM3, NBPF26, TMPRSS6, F11R, ZNF132, SLC24A4, FRZB, HSPA2, DCT, H2BC8, ZNF630, CXCL14, EPS8L2, CDH3, AIM2, MLIP, NID2, KCNJ2, GPR37L1, SUGCT, TTC38, PLAUR, F13A1, CMYA5, KCNQ4, GBP2, PNMT, CMKLR2, MRPL23, BMPR1B, GLIS1, SLC35F2, TRIM58, DNMT3B, PCDHGA8, SLC2A3, CHRD, NR5A2, VAMP8, EPCAM, HAS1, CRHBP, RRAD, ABO, BTN3A2, SLC18B1, PPP1R13L, ARID3A, RAG1, POU3F2, TWIST2, KCNQ1, TRPV2, IL18R1, SLCO2A1, AURKC, CLDN19, PRPH, NTNG1, HSPB6, HRK, NPPC, HTR2C, S100A6, TEX15, EMILIN3, ABCA4, DEPP1, FAM50B, CNKSR1, P2RY1, SACK1F, CLDN6, TMOD1, IQGAP2, HPGD, DNAJA4, PDGFD, FOXO4, CRYAB, CKMT2, INHA, ENPEP, SERPINF1, IRX1, IL31RA, H2BC4, CD4, HPX, ADA2, ITGA2, TSPAN10, ZNF619, CACNA2D4, PLAC9, PCDHB16, IGF2, TRIB3, SALL3, RHCE, CLDN4, HS3ST5, TRPC3, MYO5B, CACNA1B, ERV3-1, COL15A1, PTGER3, SLC2A14, RNF39, CLIC6, UBAP1L, TFPI, CDH20, ALPK3, P2RX3, ME3, HCRT, PRR15, SLC45A2, C1QL4, ATP6V1C2, RHOV, ACKR1, HLA-DQB1, GOLT1A, SH2D3A, TBX6, STRIP2, HOXD8, ATOH7, SPINK1, ACOT2, TRIM61, CLDN7, PDE5A, C1R, KDR, NTS, TMEM154, TAC3, SEMA5B, IRX6, TSPAN11, CD74, SCARA3, PCDHB3, TEX14, POU3F3, UTS2, S100P, KRT19, GDA, SP6, DNAJC15, GLP1R, MNS1, AFAP1L1, OTP, PCDHB11, C3orf52, SUSD2, TMC4, NRGN, MUC5AC, PCDHGA3, SALL4, DSP, PTPN6, ATF3, DYSF, FAM107A, CTHRC1, ZNF485, GNRH1, PNOC, ATP8B1, CHRNA7, TSPYL5, TTR, SIGIRR, COL9A1, MTUS2, CRYBG2, ITGA8, SST, GEM, BEST1, PAPPA2, MYCBPAP, ELMO3, RAB17, ARHGAP36, PMEL, FKBP1C, NDST3, CYP11A1, PALMD, SLC39A14, CGA, NPW, ZNF600, LYPD6B, CTSZ

Column: mmc2.xlsx-Controls_basal_vs_ZIP14_treated-NA_5
Genes (366): HS3ST5, KDR, RAG1, NEUROD1, GLP1R, RNASE1, ATF3, RAB37, CLDN7, COL17A1, TSPYL5, PNMT, CD4, ADA2, DCT, COL9A1, SCARA3, PDGFD, ZNF468, NRGN, NTNG1, THSD7B, CACNA1B, CLDN6, PLCE1, SLC2A3, MTUS2, NDST3, A4GALT, DRC11, FIBIN, ARID3A, COL24A1, CBLN2, UNC5C, MELTF, POU3F2, ITGA2, UTS2, ZNF485, SLC18B1, CLIC2, ANKRD53, TTC38, ZNF619, RNF39, GBP2, ZFP3, TRIB3, COL4A4, DEPP1, ATOH7, TWIST2, ELMO3, LIN28A, S100P, AGR2, FLT1, BMPR1B, TBX1, CDH20, TYR, H2BC21, TSPAN10, MYLK, PALMD, AFAP1L1, C1S, PCDHGA8, GPNMB, RHOV, CHRNA7, PCDHB3, TMOD1, DNMT3B, ZDHHC11B, DNAI7, GNG13, ZC3HAV1L, UBAP1L, ABO, TMPRSS6, MUC5AC, HLA-DPB1, OTP, CMKLR2, H2BC4, CCL2, CRYAB, ANXA3, PDE5A, DDR2, RGS5, SUGCT, SP6, GDA, PLAC9, THBS2, ENPEP, ACCS, CHRNA3, PTGER3, TSPAN11, SIGIRR, TDRD12, TTR, HOXD8, C17orf107, DNAJC15, GAS2L3, CTHRC1, TRPV2, CLDN4, CEACAM6, TAC3, MLIP, CDKN2C, SYNDIG1, EPS8L2, SPP1, CKMT2, COPZ2, NPR3, GRHL1, ITPR3, KCNQ4, GALNT10, KRT19, HAS1, ANGPT4, RTL1, WFDC1, F11R, CHST9, PTX3, INHA, ONECUT1, TMEM132C, HSPB7, LYPD3, BPIFC, GPR149, PRSS8, DRD4, HSD11B2, TPM1, TFPI, ABCA4, ALOXE3, HPGD, SLC5A7, SIK1, HAPLN1, ERBB3, CLIC6, SST, EFNA1, SULT1C2, CRH, EMILIN3, GLDN, ME3, CNKSR1, PGK1, IL18R1, CRYBG2, GCNT3, ITGA8, RORB, SOX14, SYT2, GNRH1, CACNA2D4, NID2, MECOM, C3orf52, TYRP1, NPW, SACK1F, H2BC5, GAD2, IRX6, SPINT1, RAB17, SERPINA1, LAMB3, FRZB, STPG2, PCDHB16, BEST1, SLC39A14, MITF, RHCG, STK32B, MNS1, MAGIX, HOPX, BDKRB2, CDC42BPG, FAM107A, POU3F3, KCNJ2, AFAP1L2, DYSF, DSP, CRHBP, PCDHB11, CDH1, ENG, SUSD2, ELF3, SALL4, PPP1R13L, ACKR1, GLIS1, IQGAP2, POTEF, TEX15, GALNT3, SLC24A4, GPR37L1, MMRN2, CTSZ, GTF2H2, NLRC5, GPSM3, MYCBPAP, SLCO2A1, ERMP1, PNOC, TBX6, SLC45A2, NR5A2, C3orf80, TCEAL6, SEMA5B, HRK, HTR2C, FAM50B, C1QL2, HLA-C, TACR1, RRAD, TMEM154, MAPK13, KCNQ1, TRIM71, VAMP8, ULK4, ESPN, SP140L, ZNF630, SERPINF1, HLA-DQB1, NBPF26, IRX2, PTPN6, PCDHB12, CFLAR, HLA-F, CMYA5, CXCL14, SLC7A11, ETS1, TRPC3, PMEL, SH2D3A, HPX, HCRT, ACOT2, S100A6, CALCA, HSPB6, PCDHGB1, IRF6, PAQR8, CNTLN, ZNF311, EPS8L1, ATP6V1C2, C1R, NR6A1, H2BC8, MISP, PRR15, CDKN1C, TMC4, CDH3, COL15A1, MRPL23, RHCE, PAPPA2, P2RX3, P2RY1, ALPK3, ZNF132, MYO5B, RPE65, ABCA13, WDR72, TRIM58, CTSH, ABCC9, ADGRE5, ADAM8, GEM, ATAD3C, CD74, SLC2A14, IGF2, AIM2, GRP, CLDN19, BTN3A2, IL31RA, IRX1, SPINK1, ERV3-1, EPCAM, CYP11A1, REC8, C5AR1, PLAUR, PMFBP1, DNAJA4, NPPC, SLC35F2, AURKC, TRPM3, TGM2, LYPD6B, FKBP1C, ANGPT2, PRPH, SOX15, ZNF600, PCDHGA3, FAM110C, RGS16, FOXO4, FTCD, NTS, HSPA2, C1QL4, KRT18, SLC38A4, TRIM61, NLRP2, SFRP5, MEST, HDC, CALCR, ARHGAP36, F13A1, ERMN, CGA, DAPK2, WSCD2, GOLT1A, TYW1B, TEX14, SALL3, MADCAM1, ATP8B1, CHRD, STRIP2
